Paper: PMC6028002
Gene lists read by software from the paper's tables and supplementary files (Rummagene). Names were converted to human gene symbols, whatever the organism studied; row order is not kept.

Column: v1.xml-Table_1-Gene
Genes (5): SLC2A13 HEATR3 LRRK2 IL23R NOD2
